Source: Rummagene, which extracts columns of genes from supplementary tables. Genes are given as human symbols even where the study used another organism, and not in the table's order.

Genes (11): ADCY1, ADCY2, ADCY3, ADCY4, ADCY5, ADCY6, ADCY7, ADCY8, ADCY9, SCN2A, SCN3A
Column: v1.xml-Table_1-ID

Paper: PMC13675248
